Source: Rummagene, which extracts columns of genes from supplementary tables. Genes are given as human symbols even where the study used another organism, and not in the table's order.

Genes (15): BANK1, CCL19, CCL21, CCR7, CD22, CR2, CXCL13, CXCR5, DUOX2, FDCSP, MS4A1, PCK1, PPIA, TCL1A, TPSB2
Column: UEG2-11-31-s001.docx-0-Gene_symbol
Caption: background stress, Life event stress and Trait anxiety (see Table S2 in Supporting information **S1**)  Supporting Information S1  Click here for additional data file

Paper: PMC9892435
